Paper: PMC7250874
Gene lists read by software from the paper's tables and supplementary files (Rummagene). Names were converted to human gene symbols, whatever the organism studied; row order is not kept.

Column: 41416_2020_825_MOESM2_ESM.docx-2-Unnamed_0
Caption: following the manufacturer’s protocols. Specific primers used for qRT-PCR assays are listed in Table **S1**  Supplementary Materials
Genes (5): FOS, GLI1, JUN, NFATC1, NR4A1
